Paper: PMC10261859
Gene lists read by software from the paper's tables and supplementary files (Rummagene). Names were converted to human gene symbols, whatever the organism studied; row order is not kept.

Column: tlcr-12-05-971-supplementary.pdf-1-Unnamed_1
Genes (22): ALK, APC, BRCA2, DCAF12L1, DPYD, GARIN3, GJA8, KIT, MET, NAV3, NFE2L2, NRXN1, PDZRN3, PIK3CG, RET, SLC8A1, SLITRK1, TNR, TP53, TRPS1, USP29, WIPF1

Column: tlcr-12-05-971-supplementary.pdf-3-Unnamed_1
Genes (29): BRAF, BRINP3, CDH8, CDH9, CSMD3, EGFR, ERBB2, EYS, FBXL7, GARIN3, GJA8, GPR139, GRM5, KEAP1, KIT, KPRP, KRAS, MET, NFE2L2, NPAP1, NRAS, P2RY10, PHACTR1, PIK3CA, PLPPR4, SLC39A12, TP53, USP29, ZIC4
